Gene lists read by software from the paper's tables and supplementary files (Rummagene). Names were converted to human gene symbols, whatever the organism studied; row order is not kept.

Genes (179): ABCC1, ABR, ACSS3, ACTR5, ADCY9, AKAP7, ALDOC, ARHGAP45, ARHGEF4, ARMH4, BTBD16, C14orf93, CACNA1D, CACNA1I, CADPS2, CARM1, CC2D2A, CCDC102B, CCRL2, CDC42SE1, CDK19, CELF5, COL1A1, COL6A1, COX19, CPAMD8, CPXM1, CSRP1, CTSF, DGKD, DIRAS3, DMBT1, DNAAF3, DOCK1, DOK7, DYRK1A, EDARADD, EGLN1, ELOVL2, ERC1, ERMN, ESD, EVI5L, EXT1, FBXL16, FBXO42, FGF17, FHL2, FJX1, FLNB, FOXK1, GAD1, GALNT2, GALNT8, GJD4, GLRA1, GNG12, GPR132, GPR25, GPR39, GRIK3, GRM2, GRTP1, GTF2H4, HEYL, HLA-G, HPCA, ICAM5, IGSF11, IL10RA, IL6R, IP6K1, JDP2, KBTBD13, KCNAB3, KCNG1, KCNJ12, KCNJ8, KCNK12, LDLRAP1, LGALS1, LGALS3BP, LMTK3, LOX, LRRC23, LYPD6, MAD1L1, MCF2L, MGMT, MKLN1, MRNIP, MYL6, MYLK, NDRG2, NEFM, NENF, NHLRC1, NOTCH4, NPAS3, NRXN3, OBSCN, OTP, PARP12, PAX5, PDE8A, PDZD7, PDZD9, PEAR1, PHACTR1, PIK3AP1, PITPNA, PKIG, PLEKHG3, PRDM10, PRICKLE2, PRR16, PRR4, PRRT1, PSD3, RANBP2, RAPGEF5, RAVER2, RBM20, RNASEH2B, RND1, RNF180, RPA2, RPL18, SAMD11, SCLT1, SDCCAG8, SELENOM, SEMA5B, SERTAD2, SIGIRR, SIM1, SIRAL2, SLC12A5, SLC17A5, SLC2A4RG, SLMAP, SMC4, SNRNP48, SNTG2, SP2, SST, STEAP2, STK24, STMN3, STX7, TAGLN2, TAL1, TBR1, TEAD1, TFR2, TLE2, TMEM181, TMT1A, TMTC1, TNFAIP2, TNXB, TRIM8, TRPV4, TSPAN18, TTYH3, U2AF1, UBAC2, VPS13D, ZC3H12A, ZC3H3, ZEB2, ZMIZ1, ZNF239, ZNF319, ZNF474, ZNF532, ZNF77, ZNF875, ZSWIM1
Column: 41598_2023_29381_MOESM5_ESM.xlsx-Annotation-Unnamed_6
Caption: associated terms were enriched (mental disorders, gait abnormality and smoking), with borderline significant q-values (**Supplementary file 5**)  Supplementary Information 5

Genes (109): ACSS3, ACTR5, ADCY9, AKAP7, ARHGAP45, ARMH4, BTBD16, CARM1, CCDC102B, CDK19, CELF5, COL1A1, COL6A1, COX19, CPAMD8, CPXM1, CTSF, DGKD, DIRAS3, DNAAF3, DOCK1, EGLN1, ELOVL2, ERMN, ESD, EXT1, FBXL16, FBXO42, FGF17, FJX1, FOXK1, GALNT2, GNG12, GPR132, GPR25, GPR39, GRIK3, GRTP1, GTF2H4, HEYL, HLA-G, HPCA, ICAM5, KCNAB3, KCNG1, KCNJ12, KCNJ8, KCNK12, LDLRAP1, LGALS3BP, LMTK3, LOX, LYPD6, MGMT, MKLN1, NHLRC1, NOTCH4, OTP, PARP12, PAX5, PEAR1, PHACTR1, PIK3AP1, PITPNA, PLEKHG3, PRICKLE2, PRR16, PRRT1, PSD3, RANBP2, RAPGEF5, RAVER2, RBM20, RND1, RPA2, SAMD11, SELENOM, SEMA5B, SERTAD2, SIM1, SLC17A5, SLMAP, SNRNP48, SNTG2, SP2, SST, STK24, STMN3, STX7, TAGLN2, TAL1, TBR1, TEAD1, TFR2, TMEM181, TMT1A, TMTC1, TNFAIP2, TNXB, TRIM8, TSPAN18, TTYH3, UNKL, ZC3H12A, ZC3H3, ZNF532, ZNF77, ZNF875, ZSWIM1
Column: 41598_2023_29381_MOESM4_ESM.xlsx-sites_final_mod_1se_annotated-Unnamed_5
Caption: All sites in the age predictor were annotated with associated gene names (**Supplementary file 4**)  Supplementary Information 4

Paper: PMC9911637
